Paper: PMC12129099
Gene lists read by software from the paper's tables and supplementary files (Rummagene). Names were converted to human gene symbols, whatever the organism studied; row order is not kept.

Column: media-2.xlsx-Table_S2_Liu_Cortes2024-Unnamed_1
Genes (156): AIMP2, ALB, ALDH1A3, ANLN, AR, ASPM, AURKA, AURKB, BIRC5, BUB1, BUB1B, BYSL, CBX3, CCNA2, CCNB1, CCNB2, CCNE2, CDC20, CDC45, CDC6, CDCA5, CDCA8, CDK1, CDK4, CDKN3, CELSR3, CENPA, CENPE, CENPF, CENPM, CENPU, CEP55, CIT, CKS2, DCTPP1, DDX18, DEPDC1B, DLGAP5, DTL, DUSP2, ECT2, ESRP1, EXO1, EXOSC5, EZH2, FABP5, FAM111B, FARSA, FASTKD4, FKBP5, FOXM1, GNL3, GRWD1, HES6, HILPDA, HJURP, HK2, HMGB2, HMMR, HOXC6, HSPD1, HSPE1, IMP4, IPO4, JPT1, KIF11, KIF14, KIF15, KIF20A, KIF23, KIF2C, KIF4A, KLK12, KLK2, KLK3, KNTC1, LAS1L, LMNB1, MAP3K6, MCM4, MCM5, MELK, MKI67, MPHOSPH10, MRTO4, MYBBP1A, MYC, NCAPG, NCAPG2, NDUFAF4, NEK2, NETO2, NIP7, NKX3-1, NOC4L, NOLC1, NOP16, NOP2, NOP56, NPM1, NUF2, NUSAP1, PA2G4, PBK, PCLAF, PES1, PHB1, PKMYT1, PLK1, PLK4, PLPP1, PMEPA1, POLQ, PPAN, PPRC1, PRC1, PRMT3, PTTG1, PUS1, RABEPK, RACGAP1, RAD54L, RCL1, RRM2, RRP12, RRP9, SHMT2, SLC19A1, SLC29A2, SORD, SPAG5, SPP1, SRM, STEAP4, STMN1, SUPV3L1, TACC3, TCOF1, TFB2M, TK1, TMEM97, TMPRSS2, TOP2A, TPX2, TROAP, TTK, TYMS, UBE2C, UBE2T, UGT2B15, UHRF1, UNG, UTP20, WDR43, WDR74, ZWINT

Column: media-2.xlsx-Table_S2_Liu_Cortes2024-Unnamed_2
Genes (193): ABCC4, ACP3, ACSL3, ACSM1, ACSM3, AGR2, AIMP2, ALDH1A3, AMACR, AMD1, ANK3, ANXA3, ARG2, AURKB, BIRC5, BYSL, CACNA1D, CBX3, CDK4, CENPA, CLDN8, COL9A2, COLEC12, COXFA4L3, CPNE4, CREB3L4, CRISP3, CRYL1, CSGALNACT1, CUX2, CWH43, CYP39A1, DCTPP1, DDX18, DEPDC1B, DHCR24, DHRS7, DLGAP5, DNAJC10, DNASE2B, DPP4, DSC2, DUSP2, ELAPOR1, ELOVL5, ENPP5, ENTPD5, ENTREP1, EPCAM, ERG, EXOSC5, F3, F5, FARSA, FASTKD4, FBP1, FKBP5, FMOD, FNIP2, FOLH1, GALNT7, GASK1B, GCNT1, GHR, GJB1, GLYATL1, GNL3, GOLM1, GPR160, GRWD1, GUCY1A1, HGD, HJURP, HK2, HLA-DMB, HMMR, HOXB13, HPN, HSD17B11, HSPD1, HSPE1, IMP4, IPO4, IQGAP2, KCNN2, KLK12, KLK2, KLK3, LAS1L, LCP1, MAP3K6, MCM4, MCM5, MELK, MMADHC, MPC2, MPHOSPH10, MRTO4, MSMB, MYBBP1A, MYBPC1, MYC, MYO6, NDUFAF4, NEDD4L, NEFH, NEK2, NIP7, NKX3-1, NOC4L, NOLC1, NOP16, NOP2, NOP56, NPM1, NPY, OR51E1, OR51E2, PA2G4, PBK, PDIA5, PDLIM5, PES1, PGM3, PHB1, PLA1A, PLA2G2A, PLA2G7, PLK1, PLK4, PLPP1, PMEPA1, PPAN, PPP3CA, PPRC1, PRMT3, PUS1, RAB27B, RAB3B, RABEPK, RBM47, RCL1, RDH11, REPS2, RRP12, RRP9, SEC11C, SH3RF1, SLC12A2, SLC17A5, SLC19A1, SLC27A2, SLC29A2, SLC30A4, SLC38A11, SLC39A6, SLC4A4, SMOC2, SOAT1, SORD, SPOCK1, SRM, ST6GAL1, STEAP1, STEAP4, STK39, SUPV3L1, TACSTD2, TARP, TCOF1, TDRD1, TFB2M, TM9SF2, TMEFF2, TMEM178A, TMEM45B, TMEM97, TMPRSS2, TMSB15A, TMTC4, TOM1L1, TRPM8, TSPAN1, TSPAN8, UAP1, UBE2C, UNG, UTP20, WDR43, WDR74, ZMPSTE24, ZNF614, ZNF615

Column: media-2.xlsx-Table_S2_Liu_Cortes2024-Unnamed_3
Genes (296): ACOX2, ACTA2, ACTC1, ACTG2, ADAMTS1, ADIRF, AHNAK2, AIMP2, ALDH1A2, ALDH1A3, ANGPT1, ANKRD35, ANPEP, AOC3, AOX1, ASB2, ASPA, ATF3, ATP1A2, ATP2B4, AURKB, BIRC5, BMERB1, BMP5, BYSL, C11orf96, C1S, C1orf54, CAV1, CAV2, CAVIN1, CAVIN3, CBX3, CCDC3, CCL2, CCN1, CCND2, CDK4, CENPA, CES1, CFB, CFD, CHRDL1, CLEC3B, CLIP3, CLU, CNN1, COL16A1, COL4A6, COL6A1, COL6A2, COX7A1, CRISPLD2, CRYAB, CSRP1, CX3CL1, CXCL1, CXCL12, CXCL13, CXCL2, CYP27A1, CYP3A5, CYP4B1, DACT3, DCTPP1, DDR2, DDX18, DEFB1, DEPDC1B, DES, DKK1, DKK3, DLGAP5, DPT, DPYSL3, DUSP2, ECRG4, EFEMP1, EFEMP2, EFS, EMILIN1, EXOSC5, FAM107A, FARSA, FASTKD4, FAXDC2, FBLN1, FGFR2, FHL1, FHL2, FHOD3, FILIP1L, FKBP5, FLNA, FLNC, FOSB, FOXF1, FXYD1, FXYD6, GABRE, GABRP, GAS1, GNL3, GRWD1, GSN, GSTM1, GSTM2, GSTM5, GSTP1, HEPH, HJURP, HK2, HMMR, HSPB6, HSPB7, HSPB8, HSPD1, HSPE1, ID1, ID3, IER3, IGFBP6, IL6, IMP4, IPO4, IRAG1, ITGA5, ITGA7, KANK2, KCNAB1, KCNJ8, KCNMB1, KLK12, KLK2, KLK3, KRT13, KRT15, KRT17, KRT23, KRT5, LAMA4, LAMB3, LAS1L, LCN2, LDB3, LGALS1, LIMS2, LMOD1, LTBP4, LTF, MAL, MAOB, MAP3K6, MASP1, MATN2, MCM4, MCM5, MEIS1, MEIS2, MELK, MFAP4, MPHOSPH10, MRGPRF, MRTO4, MSRB3, MYBBP1A, MYC, MYH11, MYL9, MYLK, MYOCD, NBL1, NCAM1, NDNF, NDUFAF4, NEK2, NEXN, NIP7, NKX3-1, NOC4L, NOLC1, NOP16, NOP2, NOP56, NPM1, NR4A3, OGN, OLFM4, PA2G4, PAGE4, PALLD, PBK, PCDH7, PCOLCE2, PCP4, PDE5A, PDLIM7, PDZRN4, PENK, PES1, PGM5, PHB1, PLK1, PLK4, PLN, PLPP1, PLPP3, PMEPA1, PMP22, POPDC2, PPAN, PPP1R12B, PPP1R14A, PPRC1, PRKCB, PRMT3, PTGDS, PTN, PUS1, PYGM, RABEPK, RARRES1, RARRES2, RASL12, RBFOX3, RBP1, RBPMS, RCAN2, RCL1, RND3, RNF112, ROR2, RRP12, RRP9, S100A2, S100A4, S100A6, SCGB1A1, SCRG1, SELE, SERPINB5, SERPINF1, SERPING1, SGCA, SLC14A1, SLC19A1, SLC29A2, SLC2A5, SMARCD3, SMOC1, SMTN, SOCS3, SORBS1, SORD, SPARCL1, SPEG, SPOCK3, SPON1, SRD5A2, SRM, SRPX, STAC, STEAP4, SUPV3L1, SVIL, SYNM, SYNPO2, TAGLN, TCEAL2, TCOF1, TFB2M, TGFB1I1, TGFB3, TGM4, TIMP2, TMEM35A, TMEM97, TMPRSS2, TNC, TNS1, TP63, TPM1, TPM2, TRIM29, TRIP6, TUBB6, UBE2C, UNG, UTP20, VCL, VSIG2, WDR43, WDR74, WFDC1, WFDC2, ZFP36
